Source: Rummagene, which extracts columns of genes from supplementary tables. Genes are given as human symbols even where the study used another organism, and not in the table's order.

Genes (27): ASF1B BCAS3 CCNE1 CDC20 CXCL8 DDIT4 DLGAP5 E2F1 E2F2 E2F8 FAM111A FANCG GAS7 H2BC13 IL27RA IQGAP3 KPNA2 MELK MOV10 MYBL2 PIF1 RECQL4 RRM2 SLC25A24 TCF19 TK1 VIM
Column: bmi-11-2016-113.nxml--GENE_NAME
Caption: < 0.05 in response to 1 µM of cisplatin compared to the control (Supplementary **Table 1**)  List of cisplatin-altered genes in HL-60 cells1 µMCell CycleCDC20E2F1E2F2E2F8CCNE1TK1MYBL2TCF19DLGAP5Apoptosis and signaling pathwaysGAS7MELKIQGAP3DDIT4MOV10Cellular assembly and organizationVIMASF1BRRM2HIST1H2BLTUBA4 ADNA replication, recombination, or repairFAM111APIF1KPNA2RECQL4FANCGCancerBCAS3Immune systemIL8IL27RACarrier proteinSLC25A24

Paper: PMC4998075
